Paper: PMC5865774
Gene lists read by software from the paper's tables and supplementary files (Rummagene). Names were converted to human gene symbols, whatever the organism studied; row order is not kept.

Column: mmr-16-05-5954.nxml--Gene
Caption: PPI pairs containing the non-synonymous risk SNP loci in the interaction domains were identified (**Table III**)  Protein-protein interaction pairs containing the non-synonymous risk single nucleotide polymorphism loci in the interaction domainsFN1COL1A1COL1A2COL7A1COL13A1MCM2
Genes (21): HES4, MCM4, FN1, LCP1, COL1A1, CDT1, CENPF, SPHK1, TMEM171, EBI3, ITGA7, TNC, SLC17A9, PLXND1, IYD, SYNC, CSGALNACT1, ATP11A, LOXL2, AGT, SPTBN2

Column: mmr-16-05-5954.nxml--Protein-2
Genes (6): COL13A1, FN1, MCM2, COL1A2, COL7A1, COL1A1
